Paper: PMC11771004
Gene lists read by software from the paper's tables and supplementary files (Rummagene). Names were converted to human gene symbols, whatever the organism studied; row order is not kept.

Column: 12906_2025_Article_4766.nxml-Table_2-Protein_Target
Genes (15): CYP2D6, MDM2, C5AR1, CYP3A4, MAPK14, CYP2C9, NR1I2, PRKCA, IGF1R, HIF1A, PTGS2, PTPN1, JAK2, EGFR, NR3C1

Column: 12906_2025_4766_MOESM1_ESM.docx-2-Protein_Target
Genes (8): EGFR, AKT1, MMP9, HIF1A, GSK3B, ERBB2, PPARG, MAPK3
